Paper: PMC6006465
Gene lists read by software from the paper's tables and supplementary files (Rummagene). Names were converted to human gene symbols, whatever the organism studied; row order is not kept.

Column: Table_1.xlsx-4h-GeneName
Caption: Click here for additional data file
Genes (63): ABCA1, ABCB6, APOBEC3A, APOBEC3B, ARHGEF10L, ARRDC3, ASB16, BCL7C, CCL17, CD1B, CD209, CMKLR1, CTSC, CXCL1, CYBB, DCANP1, EIF1B, EPHB2, FCER1A, FCGR3A, GCH1, GPR84, HESX1, HPGD, IFI27, IL17RB, IL1B, IL6, JAKMIP2, KCNA3, KCNJ2, LGMN, LILRB5, LYPD1, MAFB, MARCHF1, MCEMP1, MFSD2A, MS4A6A, MS4A7, NEXN, NOD2, OSM, PAQR5, PCNA, PFKM, PLEKHG3, PLSCR1, PRC1, PTGDS, PTX3, RB1, RHCG, RNF19B, SELENOP, SGMS1, SNCA, TFEC, TMT1B, TNFAIP6, TNFSF9, TRIM14, TRIM22

Column: Table_1.xlsx-18h-GeneName
Caption: Click here for additional data file
Genes (198): ABCA1, ADAMTSL4, ADAP1, ADORA2A, AGPAT4, AHR, ANAPC7, AP1S2, AQP3, ARHGEF10L, ARRB1, ASPH, ATXN3, BAALC, BAMBI, BATF, BCL2L1, C11orf96, C1QA, C1QC, C1S, C2, C3, CCL1, CCL15, CCL2, CCL23, CCL3L3, CCL4, CCL5, CCL7, CCR5, CD14, CD1B, CD209, CD38, CD80, CDK16, CDK5RAP2, CES1, CGREF1, CHST2, CLEC4A, CLIC3, CMKLR1, CNPPD1, CSF2, CTDNEP1, CTSC, CXCL1, CXCL2, CXCL3, CXCL5, CXCL8, CYRIA, DACT1, DAG1, DDIT4, DHX9, DIAPH2, DMXL2, DPYSL2, DPYSL3, DUSP1, EBI3, EDN1, EGR1, ELOVL7, ENPP2, EPB41L3, EREG, ESRRA, ETS2, FCGR2A, FCGR3A, FN1, FTMT, G0S2, GADD45G, GCH1, GEM, GJB2, GK, GNB2, GNE, GPR35, GPR84, HECTD2, HIVEP2, HS3ST3B1, ICAM1, IDO1, IER3, IFI27, IL15RA, IL18, IL1A, IL1B, IL23A, IL32, IL3RA, IL6, IL7R, INHBA, ITGAV, ITGB8, JAKMIP2, JMJD7-PLA2G4B, KYNU, LAMB3, LCOR, LRRC32, LRRC8C, MADD, MAP3K10, MCEMP1, MCL1, MDH1B, MT1G, MT1H, MT1X, MT2A, MYO1G, NAMPT, NBN, NBPF10, NCCRP1, NCF1, NDRG2, NECTIN2, NFKB1, NFKBIZ, NIPAL4, OAZ2, OLR1, OSM, OTUD1, P2RX7, PAQR5, PDE4B, PLD1, PLEKHG3, PMP22, PNMA1, PNRC1, PODXL, PRKAG1, PROCR, PRRC2A, PSTPIP2, PTAFR, PTGER2, PTGS2, PTK2B, RABGAP1L, RALGDS, RBM38, RCAN1, RDX, RHCG, RND3, RNF19B, RXRB, SERPINE1, SH3PXD2B, SIGLEC10, SMG1, SMOX, SNCA, SNRNP70, SPINK1, SPRED1, SRC, SRMS, ST3GAL4, STAB1, STOM, THG1L, TIMP1, TLR2, TLR8, TMBIM1, TMEM140, TNF, TNFAIP6, TNFRSF18, TNFRSF4, TNIP3, TREM1, TRIM22, TRIM36, TSKU, UBAP1, UBE2M, WHR1, WTAP, ZC3HAV1L, ZNF768
